Source: Rummagene, which extracts columns of genes from supplementary tables. Genes are given as human symbols even where the study used another organism, and not in the table's order.

Genes (232): GNAS, XPC, DPYD, EXD2, PFDN5, GCOM1, GRAP2, PAX8, USP17L8, OR2A42, ATP6AP1, USP3, ATOX1, PER3, G3BP1, DPP3, SLC44A3, TTC28, ZBED5, RALY, POLR2M, ATP5F1E, CFAP126, USP17L3, MOSMO, LDLRAD4, CFL2, ZRANB2, CNN3, NNT, AK9, GPHN, TMX2, MOCOS, ATP13A3, JAK1, TAOK1, ATP6V0E2, SLC2A1, ZNF248, FAAP20, CDH4, OR2A1, DUOX1, PDLIM5, KLF6, TTC19, HEBP1, C20orf173, CD24, CUL4A, TNKS2, HERPUD1, STXBP5, ITGA6, GCLC, UPK1A, TBC1D3C, STEAP1B, GMEB2, MYO1G, SLC9A7, DENND3, USP24, EDRF1, SLC35G2, CAPZB, XAF1, MYO1D, PDIA5, MDGA1, AKAP1, C10orf67, MUC20, HOATZ, RABL2B, EGFLAM, NDST1, THSD7A, SLC16A1, PPP1R14B, SLC25A5, CD27, TAS2R60, FBH1, ZNF582, CNTF, MMADHC, PPA1, MVD, DCTN5, NSUN2, GOPC, SLC46A1, RPP14, CAMSAP1, PPFIA1, DLGAP1, ARHGAP5, PDE7B, YWHAZ, FMR1, FRMD4A, TXNRD1, WDR81, RCAN3, CCDC102B, DPY19L3, PAQR9, RERE, ZNF23, ZNFX1, RUNX1, ADH5, SPRY4, PTPRG, SH3TC2, PARD3, L3MBTL2, PDCD6, DCBLD2, IL6, ANKRD36B, NSMCE2, SLC33A1, CSRP1, HTR2B, SLC8A1, CALB2, TAS2R41, SEC24B, PDK1, ZNF275, PANX1, CENATAC, MYG1, SLC12A2, NABP1, APLP2, TMED5, LBX1, HMGA2, TVP23C-CDRT4, ITGB1, GNG5, WAC, UPRT, HECW1, C15orf61, ZFP91, DENND6A, FBXL22, ARHGAP42, SLC25A21, RSBN1L, PRICKLE1, SV2C, KLC1, PRELID3B, APBA1, PGAP4, TBC1D3H, MATR3, HIF1A, CDH8, ADAM9, PSD3, TSN, SACK1A, BAALC, ATP6V0D2, MCPH1, NQO2, POFUT2, AKAP6, XRRA1, ECI2, LRRC75A, CCN2, TNPO1, PSMD1, NIPA1, DPP4, FOXC2, CDRT4, PRKCZ, LIN37, UTY, XKR6, SHF, ERO1A, VAMP7, MAP3K4, PELI3, RAB18, KCNMB2, TMEM108, TPD52L2, NEXN, PTDSS2, RPH3AL, LMAN2L, LY6E, EPHA1, NEK11, HEPHL1, DR1, COL5A2, CADM1, LRP1, CLEC2D, OTUD6B, SVIL, BLTP3B, NLGN4Y, ZNF337, FAM151B, STX17, LMO1, ABL1, MNT, LYPLAL1, PRKAG3, NPIPB3, ZBTB1, COCH, ZBED3, CEP295, ZSWIM7, HAND2, PCGF3, CCDC18
Column: ppat.1006508.s006.xlsx-cluster_vs_KSHV_up-Unnamed_18
Caption: **S2 Table**  Transcriptional profiling data.(XLSX)  Click here for additional data file

Genes (207): CD59, SETD4, PIK3C2B, KTI12, NUDT14, OVOL1, HMGA1, TRAF4, FBXL13, ST20-MTHFS, PCBP1, ZDHHC4, MEF2C, SMARCAD1, USP12, TRPV1, FAM78B, ASAH1, CASTOR2, CDK2AP1, KDM1A, IGSF6, NRXN1, TLR5, CLSTN2, VSTM4, WDR81, CACFD1, KCNK15, H2AZ2, AOAH, FCRL3, LDHB, TNFRSF14, CHLSN, LRP4, SOX11, FHL3, PILRB, DLG1, CCDC25, FOXN3, STAT4, POU3F1, TUBA1C, FUT8, RUNDC3A, AEBP2, CCDC146, GML, LARGE1, TRHDE, OR4M2, C5orf34, SLCO2B1, OTOA, CHMP6, RCN1, GALNT14, ADGRD1, TMEM18, H3C8, BNIP3L, LRP8, FAM181A, RUNX1T1, NOX5, SLX4, PSMD9, AKT1, EML4, LOXL4, CDCA7, EXOSC10, HOXA3, PELP1, RTP1, EIPR1, ANKRD36B, MMP25, PKP4, TUB, PLEKHA7, C2orf81, NR1H2, ZFTA, HOXB6, AMER3, RWDD1, NAP1L4, GREM1, EIF4ENIF1, CDH12, HOXA13, UTP11, PLET1, LINGO1, RAPGEF4, BIRC5, MSRB3, KRABD2, PARD6G, CYFIP2, IRX6, PEF1, GCOM1, GRIK1, MAGI2, COG5, WDR11, DUS4L, BDNF, CAPN15, PTPRN2, ANK2, MLLT6, GMDS, ALDH1L1, PDE5A, LUZP1, ETS1, VEGFC, NARS2, CELF2, CHRNA7, FAM168A, RIC3, TANK, WASHC1, CFAP100, AFDN, MPC2, MMAB, L3MBTL2, POLG, NCBP2, CATIP, NFASC, C14orf93, LAMA4, GAD1, PCGF3, NPIPB3, ADAMTS9, COL6A2, PHF20L1, LPIN2, NFATC3, LEF1, MAMDC2, CIMIP5, TRIM17, RCC1, MAP4K3, TRAF3IP2, SUN2, TMEM132D, TXNDC12, CBLL1, PPP1R15B, MAP9, CERS3, DUX4, RPL34, SMG6, ANKRD6, SAMD13, FANCL, PLEKHA2, SEMA6A, MCM3AP, PGP, CDC27, MAP7, BPTF, HAO2, ANKRD42, UBB, CRHR1, FREM3, VPS26C, INPP5B, ZNF248, POU5F1B, ZBED5, CCN5, LITAF, DGUOK, LRRC52, HOXD1, SVIL, VRK2, TM4SF1, DPP6, DNM3, PDGFC, CST6, GRK3, METTL9, ZFHX4, DOK6, IL17RC, NMNAT3, HAND2, KCNMB2, BICDL2, TUBA1B
Column: ppat.1006508.s006.xlsx-cluster_vs_KSHV_down-Unnamed_18
Caption: **S2 Table**  Transcriptional profiling data.(XLSX)  Click here for additional data file

Genes (438): SCIMP, PFDN1, KDM4C, TRAF3IP2, PAPOLA, CD44, ADH5, RAD51D, SORD, SLC16A1, APOL3, BAALC, DEDD2, RAP1A, TECR, SVIL, PITPNB, TRPV1, NQO2, TATDN1, ALS2CL, CLASP1, CENATAC, CDH12, NEK11, CSRP1, TPD52L2, RSRC1, MTHFS, CRCP, GATA2, HTR2B, ADAM9, LMAN2L, THSD7A, EFCAB6, ADISSP, UBB, HAND2, GLIS2, PAXIP1, WDR4, WWC3, HP1BP3, RHNO1, PPT2, MOSMO, BLOC1S5, ITPA, FSD2, DLGAP1, CCNDBP1, ZFP91, HYCC2, DR1, IKBKB, AFMID, CCDC62, PRKCZ, KIAA1586, SERF2, GCLC, TPT1, USP24, ABHD11, ACTN1, ITGA2, ABCD4, TNKS2, ITCH, GNAS, RPP14, C1orf174, KLHL27, PELI3, ZNF513, AAMDC, NALF1, HIF1A, CADM1, TARS1, TOX, RSKR, CD24, BLID, CIRBP, TNPO1, CBY3, SLC30A8, ZBTB1, SKA2, PKD1, VAPB, MOCS2, CLCN6, RBKS, ATP2A1, PPA2, ABL1, DPYD, INO80D, WDR13, KLC1, GFOD2, CDH4, GPHN, MRPS2, SUGCT, SLC12A2, TRNAU1AP, DPP4, NEXN, ARHGAP42, SACK1A, PSMG1, ACACA, MEAF6, CLTC, TDRKH, CHD4, FSIP2, ZNF107, MDN1, SBF2, EEF1E1, TAS2R60, PP2D1, NSMCE2, ATOX1, SHMT2, CD27, NUDT13, GLRX5, RAB5A, FAAP20, RBM39, SNX17, PPP2R2D, UPK1A, RBM5, SLC25A37, VASH1, CFAP126, LRRC38, SDCBP2, CNTF, GABPB1, FANCL, PTPRG, PLEKHB2, TNRC6A, SNRK, NPY2R, EGFLAM, UTY, PPFIA1, SLC35G2, ODC1, PDLIM5, XPC, MLX, JAK1, LDHA, RASSF8, GDAP1, MPDU1, USP39, ARL6IP6, PSD3, PFDN5, KMT2E, FAM151B, ST20-MTHFS, TP73, PSMC3IP, SLC25A18, LSG1, CD68, DCTN5, TAOK1, GNG5, ELL3, AGAP3, HMGA2, ZSWIM7, HEPHL1, MSRB3, NDUFA11, C15orf61, XBP1, THAP9, PRKRIP1, BRCA1, SMARCAL1, FBXL19, PPWD1, ZHX3, AGAP5, AEBP2, UPRT, PDCD6, CNOT10, EFCAB10, EXD2, ORC2, RAB30, FN3KRP, DPP3, PANK2, DTNBP1, CALB2, OR6C70, KPNA1, CYYR1, PCMTD1, LBX1, RBMX, OR6C2, ANKRD6, RIPK2, EIF3J, VSTM2B, YWHAZ, SLC28A2, TTYH2, ROGDI, KLHDC1, RNF7, SV2C, ATP5MC1, PCDHB3, STK4, ASMTL, MAP3K4, EMSY, ARHGEF7, ZFPM2, SLC25A5, TTC19, UBL7, BABAM2, FUS, ANKRD10, DYRK3, SOX15, SLC33A1, RFFL, ZNF248, H2BC18, EPHA1, WDR81, NT5C3B, CEP295, TRHDE, ALG8, MDGA1, SCFD1, ZNF213, UBE2Z, TRIM52, OTUD6B, MCPH1, PAX8, CAPN1, USP3, C16orf95, XKR6, CAMSAP1, TFIP11, KANSL1L, SLC9A7, COXFA4L2, UBQLN1, NDUFAF6, GCSH, EDRF1, COG7, ITGA1, ZBTB21, ADAMTS18, RUNX1, ZNRD2, HECW1, ZNFX1, NNT, GRK6, MDM2, GNB4, KLF6, TBC1D22A, LARP6, DMAC2, RSRC2, PDE7B, VCPKMT, ZNF232, WAC, GOLGA8A, COCH, ATP6AP1, SLIT1, TPRG1, POLM, TAS2R41, CNOT2, ALG3, ID2, NSUN2, SLC6A15, NPIPB3, ITGB1, PRKACB, VPS33B, CSNK1A1, ARHGAP19, RNF139, SNF8, TRIM7, RASA2, HOXA1, CDRT4, MKLN1, WARS2, N4BP2L2, RNASEH1, ZBTB37, TBC1D3H, PSMD1, OSMR, FOXM1, NAXD, PINK1, BSN, ZBED5, SEC31A, VWA5B2, TBC1D3C, SPATA2L, LLGL2, TTC39C, WWOX, ZNF337, SAE1, NUP50, CCDC102B, ARPIN-AP3S2, CDC20, LYRM2, AKAP6, MBTPS1, TMEM44, AKAP1, APBA1, DTYMK, SLC38A2, DSG2, SYAP1, ATP6V1B2, HOATZ, LRP1, CLK1, GMEB2, RPL37A, FABP5, TSHR, VPS9D1, CCNQ, GRM7, RNPC3, NLGN4Y, ACAD9, FILIP1, GRB2, LRRC75A, DDOST, MYG1, XRRA1, CRADD, RGL4, TMX2, FAM193A, FKBP1A, VRK2, PDGFC, BUD23, RUMY1, TNFAIP3, TMEM11, TMEM161B, TRAF7, CMTM8, CUL4A, FBXL22, CHD1L, MATR3, AHR, GMDS, DCAF8, C14orf93, SH3TC2, VAMP7, AP3S2, CDK14, AFDN, TVP23C-CDRT4, TRIM37, NPPA, LYPLAL1, TKT, KCNQ5, NOP56, MAPKAPK5, MARCKSL1, ZNF80, TIAL1, DCBLD2, ZNF275, DNASE1, GPRC5D, EIF6, TBCA, MECOM, SREBF2, PANX1, TGFB2, GRTP1, G3BP1, ERO1A, SLC3A2, C2orf68, MED1, NABP1, AKR1C1, CDK10, FCGR1A, ATP6V0D2, POFUT2, SUV39H2
Column: ppat.1006508.s006.xlsx-cluster_vs_Mock_up-Unnamed_18
Caption: **S2 Table**  Transcriptional profiling data.(XLSX)  Click here for additional data file

Genes (433): ETS1, TOPORS, LRRTM3, C2orf81, CYFIP2, GML, ING2, PCDHGA4, RAPGEF4, ITGAD, FCGR2C, REV3L, OFD1, GRPR, FANCC, CACFD1, ANKRD36B, PRDM15, GORAB, CSNK1A1, LY6E, CHST2, EEF2K, SLC9A8, STEAP1B, KCNQ5, SIAH1, NOTCH1, WDR81, ZFTA, GPRC5D, TMEM132A, MYPN, ORC4, AMER3, PCDHGB4, NOL4L, THBS1, NRP1, CLNK, CHLSN, SAMD13, NRGN, CATIP, HDAC2, PODN, ADAMTS9, PCBP1, GRIN2A, SLTM, EIF4G2, BPTF, SEC14L4, ALDH1L1, BCAN, ZBTB47, ARHGEF35, TMEM18, MYO9A, SMYD3, DUS4L, PCDHGA11, ANKRD28, PLCG1, METTL9, RIC1, SLC7A11, CRHR1, PCDHGA7, EML4, C2CD5, SLC17A6, SLC4A2, MLLT6, DNM3, LDHB, MCMDC2, ZDHHC4, PCDHGB1, BAALC, TRAF3IP2, HEBP1, H3-7, AHI1, SLCO2B1, TMEM132D, OTOA, KDM4A, MTPN, LEF1, CTNNA3, TK2, CLCA4, EYA4, RAB1B, ORMDL3, CHMP6, ZNF143, HOXA10, PHKA2, LIMD2, PRPF39, ADAMTS17, PCDHGA3, CFAP100, CRPPA, LEO1, CASP1, CIMIP5, NOP14, NOX5, RBBP6, RASSF10, RUNX1T1, ADARB2, RTP1, DLG1, ITFG1, HMGCS1, SEMA6A, CTAGE4, SOX11, NQO1, TXNRD1, APBB1, NCKAP5, HAO2, PARP10, POU3F1, NFATC3, ANKRD6, DSG2, EFHD2, PCDHGB6, TMEM184A, CDH12, TUBA1C, CD81, AFDN, IFT88, ZNF629, TMEM252, TRIQK, RASAL2, SUCLG2, PIWIL4, AKAP13, ASB1, DCST1, DRC11, KCNC4, MRGPRF, L3MBTL4, DSP, ISX, NR6A1, ANKRD42, ANP32B, PCDH10, SLC24A3, CHN2, WDR11, CNIH2, LRRC52, CD59, HOXB6, TRIM13, TNK2, RALA, LASP1, OR2A7, ST20-MTHFS, NUDT14, DUX4, SOX2, UACA, CDK2AP1, PLET1, TMEM184C, TTYH1, TM4SF1, GSPT1, TSNAX, GCOM1, TXNDC12, SNX31, AAMDC, PCDHGA9, KCND3, PKD1, PLEKHA2, WIPF1, TOP1, GTSF1, FXYD2, ACOT6, STARD7, CDKN2B, MUC20, WDFY3, CNBD1, ANKRD34C, CCT4, SYT1, MAP9, GRK3, DISC1, LITAF, PTPRM, FXYD6-FXYD2, USP54, DNMBP, LCMT1, DSCAM, UTP11, RCN1, CYLD, PDE4B, EGFL7, ROBO4, AEBP2, KCNRG, SVIL, LDLRAD4, OR4M2, STEAP3, ARHGEF5, HOXD1, ZNF385A, CDH10, IQUB, SEMA3B, KHDRBS3, EIPR1, IL17RC, KRTAP5-2, SRP54, ATF5, PDLIM3, PPP1R9A, LRP4, TSHZ2, ZBED5, CELF2, RWDD1, FANCL, PIK3C2B, SLCO5A1, LPIN2, S100A6, FAM78B, USP12, NARS2, SLC15A3, GRM7, PBX2, FOXN3, SLC39A13, GALNTL5, KRTAP5-1, ABL2, PRRX2, BAIAP2, ZFHX4, NR2F2, OVOL1, ATP2A1, KCNAB1, UPK3B, POU2F2, GMDS, SRD5A3, FAM168A, BNIP3L, NDUFB6, CP, INHBA, PGP, GALNT14, SMARCAD1, NUBP2, KCNK15, DIAPH2, SMG6, GAD1, MEF2C, KIAA0825, SIK3, PCDHGA6, C6orf47, PCDHGB5, COG5, XAF1, ARL8B, STAT4, ASAH1, FARP1, PHF20L1, ULK4, IL4I1, OR6F1, GABRG3, VWA1, MTUS1, IRX6, PARD6G, RIC3, CYP11A1, TRIM17, NUP62, MYO5A, PCDHGA5, CDCA7, DIPK2B, FBXL13, OR2A42, HS2ST1, PPM1F, IGSF6, RPL34, HAVCR2, TNFRSF14, KCNMB2, NFASC, PTPN22, PCGF3, NPIPB3, GLIS2, PCDHGA10, MAGI2, IFNE, OR13G1, PRKX, KTI12, KHDRBS2, BUD23, CARD16, ZNF248, VRK2, MOB2, GTF2A2, LNX1, NRXN3, NHSL1, PCDHGB7, MCM3AP, RBMS3, SH3BP5, UVRAG, PSMB7, DPP6, PCDHGA8, HAND2, HYDIN, APCDD1L, PPM1K, LRP8, CEP170, ZNF195, FHL3, GABARAPL1, MYADM, MAMDC2, PGAP6, WDR27, FREM3, PPP1R15B, HYOU1, MTHFD1, PCDHGB2, ANK2, GREM1, LOXL4, BNIP2, PCDHGA1, TLR5, MYRFL, GALNTL6, FUT4, PTPRN2, CCDC146, ACKR3, BDNF, SUN2, GPR84, NKTR, IDH3B, OS9, AOAH, C5orf34, TUBA1B, TRPM7, MAP7, PKP4, ITGA5, NECTIN3, ERICH3, RGL4, PDE5A, NSG2, PPM1A, PTPRJ, ABCC11, CHRNA7, KMT2E, P4HB, CCN5, CBLL1, JAM2, SLC44A1, CD27, ADAM15, VEGFC, HPS3, ING5, UBB, SETD4, IL1RAPL1, RHPN1, DDX25, SLC7A7, LARGE1, NMNAT3, OR14A2, PELP1, OR2A1, NRXN1, PCDHGA2, RCC1, EFCAB14, PCDHGB3, POLG, ATF7IP2
Column: ppat.1006508.s006.xlsx-cluster_vs_Mock_down-Unnamed_18
Caption: **S2 Table**  Transcriptional profiling data.(XLSX)  Click here for additional data file

Genes (140): MOCS2, HOXA1, EMSY, CENATAC, SLC25A18, WARS2, DIS3L, CBY3, OR6C2, ROGDI, MSRB3, LY6K, VPS9D1, RGL4, BIRC5, FUS, SRSF3, RBM5, DSG2, NOP56, PP2D1, NT5C3B, SHMT2, ALG3, GLIPR1, TBCA, VWA5B2, SNX17, POFUT2, CDH12, COXFA4L2, GLRX5, AGAP3, DTYMK, SPATA2L, LAMA4, HOXA2, COL6A2, UBQLN1, GOLGA8A, KBTBD4, FN3KRP, DCTN5, SLC25A37, POLM, TMEM44, MTURN, EIF6, HOXA13, ACACA, TNFAIP3, AKAP1, MRPS2, RAB5A, CDK10, VCPKMT, PDE7B, GATA2, ADAM9, GRTP1, CNTF, XPC, BRCA1, RPL37A, POLD1, ATP2A1, NALF1, PLEKHA7, DNASE1, CLCN6, EIF4ENIF1, SOX15, LAP3, ZFPM2, SNF8, CDK14, ZFP91, TRHDE, TBC1D3C, MECOM, MPDU1, ADAMTS19, WDR13, LYPLAL1, SV2C, RAB30, LLGL2, GLIS2, PKD1, PTPMT1, NPPA, OR6C70, WDR4, COG7, NUDT13, WDR81, ITPA, VAMP7, NPY2R, CYYR1, NDUFS3, FOXM1, TKT, DEDD2, ADAMTS18, TOX, BUD23, RBKS, NSUN2, ZNF513, TBC1D3H, ERO1A, HMGA2, BABAM2, LRRC75A, SAE1, UPK1A, TNPO1, GINS4, C14orf93, LRRC38, KDM4C, NEK11, FILIP1, KIAA1586, SORD, NRM, SLC3A2, STK4, ZNF232, CRIP2, ABHD11, GAREM1, TTC39C, ZBED5, KLHL7, KCNQ5, CCDC62, ATF2, DPYD
Column: ppat.1006508.s006.xlsx-KSHV_vs_Mock_up-Unnamed_18
Caption: **S2 Table**  Transcriptional profiling data.(XLSX)  Click here for additional data file

Genes (170): SLC39A13, THBS1, DR1, SLC8A1, MTPN, PSMB7, POPDC3, SLC15A3, WDR27, XAF1, PCDH10, CCND2, USP17L4, CREM, PRIM2, CDKN2B, ARNT2, SOX2, DSG2, L3MBTL2, ZBTB1, FAS, SLC44A1, OR52B2, ACKR3, RGL4, PARD3, CHST2, PGAP4, HPS3, ST3GAL6, FBP2, CD101, USP17L1, KCNMB2, S100A6, INHBA, FBH1, LPCAT2, GALNT18, ORMDL3, DIAPH2, NIPA1, STXBP5, AGA, NAALADL2, CYP11A1, DCST1, AK9, IDO1, BRINP3, ATOSA, C20orf173, KCNC4, SRD5A3, BAIAP2, OR2A42, ACTA2, EFHD2, ITGA6, OR2A1, JAM2, DIPK2B, LIN37, VWA1, HDAC2, LIMD2, APLP2, EGFL7, STEAP1B, GSPT1, ATE1, IL18RAP, TXNRD1, SRP54, CP, GRM3, RARA, MYO5C, STX17, TTN, CARD16, FCGR2C, CDH10, DISC1, KHDRBS3, NDST1, ZEB1, TMEM108, PPM1F, TSNAX, ABL2, APCDD1L, SEMA3B, KHDRBS2, H3-7, CD27, TMEM50B, TMEM252, AHI1, GNB5, PGAP6, SDK2, PGM5, MMADHC, CYLD, TK2, FRMD4A, RPH3AL, PAQR9, RFX5, C10orf67, NECTIN3, NCAM1, MYADM, SLC2A1, MMP2, NR2F2, TNFSF18, TMEM132A, GRM7, ACOT6, IFNE, GPRC5D, ZEB2, GAS6, OGFR, CCT4, USP17L3, IFNGR2, PDK1, LASP1, ARL8B, ARHGEF35, DSEL, PDLIM3, LCMT1, RPL34, PRICKLE1, BCAN, LOXL2, CAPZB, COL21A1, SV2C, WIPF1, BOLA3, OR56B4, RABL2A, FMR1, AKAP6, IL6, DSP, HEBP1, SEC24B, CASP1, LY6E, DNMBP, KMT2E, MCMDC2, VNN2, USP17L8, SOX7, ANKRD30B, ZNF596, RBMS3, MVD, PLCE1, RAB11B, RIC1, ZBTB20
Column: ppat.1006508.s006.xlsx-KSHV_vs_Mock_down-Unnamed_18
Caption: **S2 Table**  Transcriptional profiling data.(XLSX)  Click here for additional data file

Paper: PMC5531683
